Paper: PMC9043847
Source: Rummagene, which extracts columns of genes from supplementary tables. Genes are given as human symbols even where the study used another organism, and not in the table's order.

Column: fgene-13-872179.nxml--Genes
Caption: recruited as shown in Figure 1, and their data were analyzed and summarized in **Table 2**  Novel gene mutations identified in the trio familiesP6P38NDUFAF1UMODL1ZNF442P48P52TMEM63AP60BICC1GSTM3KRT10SPRR2FTMEM19P62ACTL8ARMC4CDH19MICAPRRG4RPUSD4TRA2BZNF221P98GNPTABMAGEC1OR5C1RNF224SELPP117DDX11IDENALCNPLAC9POLD2VPS13CP124KIF20BLRRFIP1LMF1ZNF700P130NUP37SLC35D2ULK4P131ADAM8CWF19L2DDX39BGLIPR1L2KIAA1549LPIGTPPP1R3C
Genes (6): TEX15 BRCA2 TDRD7 SYCP3 MEIOB FAM47C

Column: fgene-13-872179.nxml--Proband
Genes (45): ULK4 KIAA1549L ST13 PIGT DDX39B FAABTP DDX11 UMODL1 SLC35D2 MICA TRA2B ZNF700 SPRR2F RNF224 ZNF442 ODAD2 MAGEC1 ADAM8 VPS13C PRRG4 SELP RPUSD4 KRT10 OR5C1 IDE GNPTAB ZNF221 NALCN POLD2 TMEM63A CDH19 GTF2H4 MICOS13 ACTL8 KIF20B GSTM3 LRRFIP1 CWF19L2 PPP1R3C NUP37 NDUFAF1 PLAC9 GLIPR1L2 BICC1 LMF1

Column: Table2.XLSX-Sheet1-Table_S2_The_custom_genes_panel_screening_test
Caption: Click here for additional data file
Genes (6): AR ZMYND15 NR5A1 TEX11 SYCE1 SOHLH2
